Paper: PMC9558220
Gene lists read by software from the paper's tables and supplementary files (Rummagene). Names were converted to human gene symbols, whatever the organism studied; row order is not kept.

Column: Table_2.docx-0-Gene
Caption: 2A . According to this analysis, the SVM was trained with 35 features ( **Supplementary Table 2**)  Click here for additional data file
Genes (17): PLK5, MDGA1, LOXL1, CFAP251, ZNF12, POU6F2, SMYD3, ERICH1, PCSK9, LHX6, KCNK15, ZMIZ1, TMEM63B, DISC1, GFPT2, HLA-DRB1, DMAC2L

Column: Table_3.docx-0-Gene
Caption: 2B . According to this analysis, the SVM was trained with 33 features ( **Supplementary Table 3**)  Click here for additional data file
Genes (12): MELTF, KCNC1, TNN, KRT84, IGSF9B, PACSIN1, TMPRSS4, SETD9, EPS8L1, BCL2L14, DCPS, DUSP22
